Gene lists read by software from the paper's tables and supplementary files (Rummagene). Names were converted to human gene symbols, whatever the organism studied; row order is not kept.

Genes (5): CD163 CD36 COLEC12 CXCL16 SCARF1
Column: CCR-6-309.nxml--Members

Paper: PMC3083812
